Paper: PMC8938059
Source: Rummagene, which extracts columns of genes from supplementary tables. Genes are given as human symbols even where the study used another organism, and not in the table's order.

Column: DM2022-4033583.nxml--Gene
Caption: + 0.202∗KIAA1324 − 0.303∗PREX1 − 0.108∗OTOGL + 0.185∗LINC00894 + 0.274∗miR − 130b − 3p (**Table 1**)  Multivariate Cox regression analysis identifying seven key genes of the ceRNA network for prognosis in ccRCCRELTCNTNAP1KIAA1324PREX1OTOGLLINC00894miR-130b-3p
Genes (5): CNTNAP1, ELAPOR1, OTOGL, PREX1, RELT

Column: 4033583.f1.docx-0-Gene
Caption: Supplementary Figure 1: (a–g) Kaplan-Meier survival curves of seven key genes in the ceRNA network of ccRCC. Supplementary Figure 2: the evaluation of relationship with KIAA1324 of the specific surface markers of follicular helper T cells. (a, b) The surface markers of follicular helper T cells, reported more than twice in previous studies, were acquired from the CellMarker database. (c) KIAA1324 expression was positively correlated with most surface markers of the follicular helper T cell. Supplementary Table 1: survival analysis of 48 genes in the ceRNA network of ccRCC. Supplementary Table 2: primer sequences used in qRT-PCR  Click here for additional data file
Genes (38): ANKRD13B, ANLN, APBB3, ATAD5, AURKB, BMP6, CCND1, CELSR3, CLCN5, CNTNAP1, DNA2, DTX2, ELAPOR1, EZH2, GRB10, GRIN2D, HECW2, INSR, INTS6L, KAT2A, KCNN4, KIFC2, KMT5C, LIMD2, MAP3K12, MXD3, NPHP3, OTOGL, PLIN2, POLQ, POU2F2, PREX1, RELT, SH2D2A, SLC25A37, TLL1, TRIM36, VPS13D
